Gene lists read by software from the paper's tables and supplementary files (Rummagene). Names were converted to human gene symbols, whatever the organism studied; row order is not kept.

Genes (62): ADRA2A, AKR1C1, AKR1C3, ANKS1B, APBA2, ARHGEF26, ASNS, CA8, CADPS, CDCA7L, CDH7, CNTLN, CYFIP2, DNASE2B, DTNA, ERG, FRMD3, FZD8, GCNT1, GLIPR1, GPC6, GRIP1, GRM7, HLX, INSM1, KCNC2, KCNN2, KCNN4, KLK12, LRIG3, LUZP2, MAP2K6, MCOLN3, MCTP1, MDH1B, MEX3B, MMP10, MYRIP, NAP1L1, NETO2, NIPSNAP3B, NLRP12, NRN1, NRXN3, ONECUT2, PARPBP, PDE3A, PHLDA1, PRR16, PTPRT, SAMD13, SAMD5, SLC7A11, SSTR1, SV2C, TOX3, TWIST1, UBE2E3, ZFHX4, ZNF385B, ZNF547, ZNF667
Column: mmc10.xlsx-S9_-_cancer_upregulated_genes-ABCA1

Genes (5): AR, FOXA1, GATA2, HOXB13, ONECUT2
Column: mmc12.xlsx-S11_-_TF_expression_model-gene

Paper: PMC13761249
